Source: Rummagene, which extracts columns of genes from supplementary tables. Genes are given as human symbols even where the study used another organism, and not in the table's order.

Genes (26): PRPF19, CTBP2, GPI, YBX1, PKM, RPA1, PARP1, SHMT2, RPL29, SART3, NDUFS2, TCP1, RPL3, U2AF2, DARS1, FH, RPSA, PGD, HSPB1, HNRNPD, TARS1, HERPUD1, HSDL2, ACAD9, TUBB, ECH1
Column: CTM2-13-e1156-s001.docx-5-circTFDP2_specific_binding_proteins
Caption: biotin‐labelled circTFDP2 probe and four biotin‐labelled circTFDP2 segment probes sequences are listed in Table **S4**  Supporting Information  Click here for additional data file

Paper: PMC9810792
